Source: Rummagene, which extracts columns of genes from supplementary tables. Genes are given as human symbols even where the study used another organism, and not in the table's order.

Genes (5): ANXA5 TCEAL1 FOXO1 FSHR RPL19
Column: jrd-64-129.nxml--Target
Caption: FOXO1. Primer sequences for each gene and ribosomal protein L19 (RPL19) are shown in **Table 1**  Primer sequences for RT-qPCRGnRHANXA5p21p27LHRFSHRFOXO1RPL19

Paper: PMC5902900
